Paper: PMC7953768
Gene lists read by software from the paper's tables and supplementary files (Rummagene). Names were converted to human gene symbols, whatever the organism studied; row order is not kept.

Column: 12885_2021_Article_7990.nxml--Gene_name
Caption: both normal and tumor samples. These genes are summarized in Tables 9, 10, and **11**  For genes with at least five hemimethylation sites in both tumor and normal samplesRGPD5RGPD8ROCK1P1THAP4SGTAPTPRN2CNTNAP3NUTM2A-AS1RBFOX3ESPNPFOXK1HOXA3LMF1USP45LOC101928782PRDM16RGPD4MERTKFAM160A1PRKAR1BMAD1L1HOXA2DPP6DIP2CFANK1GAL3ST3FLJ12825KLF5ISL2CBFA2T3SBNO2GIPRSCAF1COL6A1NEXMIFGK5
Genes (31): USP45 MERTK COL6A1 FANK1 PRDM16 LMF1 RGPD4 FHIP1A PRKAR1B PTPRN2 RGPD5 SCAF1 DIP2C MAD1L1 NEXMIF DPP6 RBFOX3 RGPD8 CNTNAP3 KLF5 HOXA2 THAP4 SBNO2 CBFA2T3 GK5 GIPR FOXK1 ISL2 HOXA3 SGTA GAL3ST3
